Paper: PMC7617127
Gene lists read by software from the paper's tables and supplementary files (Rummagene). Names were converted to human gene symbols, whatever the organism studied; row order is not kept.

Column: EMS193196-supplement-Supplementary_material.pdf-0-Antigen
Genes (9): MAP2, BCL11B, POU5F1, TBR1, PAX6, FOXG1, NANOG, GSX2, SOX2
